Gene lists read by software from the paper's tables and supplementary files (Rummagene). Names were converted to human gene symbols, whatever the organism studied; row order is not kept.

Genes (45): ANG, BDNF, CCL1, CCL13, CCL17, CCL2, CCL5, CCL7, CCL8, CXCL10, CXCL13, CXCL5, CXCL9, EGF, FGF4, FGF6, FGF7, FGF9, GDNF, HGF, IGFBP1, IGFBP3, IGFBP4, IL10, IL13, IL15, IL2, IL3, IL4, IL5, IL6, IL7, KITLG, LIF, MIF, NTF3, NTF4, OSM, PGF, SPP1, THPO, TIMP1, TNFRSF11B, TNFSF14, VEGFA
Column: Table_1.DOCX-1-Protein
Caption: al., 1999; Srivastava and Goren, 2003; Jimenez-Feltstrom et al., 2004; Caporarello et al., 2017; **Supplementary Table 1**  Click here for additional data file

Genes (77): ANG, BDNF, CCL1, CCL11, CCL13, CCL15, CCL17, CCL18, CCL2, CCL20, CCL22, CCL23, CCL24, CCL26, CCL4, CCL5, CCL7, CCL8, CSF1, CSF2, CSF3, CX3CL1, CXCL1, CXCL10, CXCL12, CXCL13, CXCL5, CXCL6, CXCL8, CXCL9, EGF, FGF4, FGF6, FGF7, FGF9, GDNF, HGF, IFNG, IGF1, IGFBP1, IGFBP2, IGFBP3, IGFBP4, IL10, IL13, IL15, IL16, IL1A, IL1B, IL2, IL3, IL4, IL5, IL6, IL7, KITLG, LEP, LIF, LTA, MIF, NTF3, NTF4, OSM, PDGFB, PGF, PPBP, SPP1, TGFB1, TGFB2, TGFB3, THPO, TIMP1, TIMP2, TNF, TNFRSF11B, TNFSF14, VEGFA
Column: Table_1.DOCX-1-Gene
Caption: al., 1999; Srivastava and Goren, 2003; Jimenez-Feltstrom et al., 2004; Caporarello et al., 2017; **Supplementary Table 1**  Click here for additional data file

Genes (60): A2M, ACTN4, ADA, ADH1B, AK1, ALDH1A1, ARPC2, ARPC3, BIN1, BPNT1, C1R, C3, CALU, CFB, CFD, CLIC1, CLSTN1, COL1A1, COL3A1, COPE, CRYAB, CST3, DDAH1, DDAH2, F13A1, FLNB, GGCT, GOT2, GSR, HSPB6, IDH1, IFNG, IL1B, IPO5, ITGBL1, KLHL41, KRT14, KRT6A, KRT75, LDHA, MANBA, MYL12B, PDXK, PGK1, PGLS, PLIN3, PSMA7, PSMD3, QSOX1, SDCBP, SERPINC1, SH3BGRL, SOD1, SRPX2, STC2, TIMP1, TNF, TPP1, TXNL1, WDR1
Column: Table_1.DOCX-2-Gene
Caption: al., 1999; Srivastava and Goren, 2003; Jimenez-Feltstrom et al., 2004; Caporarello et al., 2017; **Supplementary Table 1**  Click here for additional data file

Genes (10): CCL2, CCL5, IL10, IL13, IL2, IL4, IL6, IL7, LIF, MIF
Column: fphys-10-01024.nxml--Protein
Caption: islets and beta cells in the Beta Cell Gene Atlas (Smink et al., 2005; **Table 1**)  Receptor expression in human, mouse and rat pancreatic islets and beta cells of cytokines and chemokines detected in conditioned media from human myotubesCCR-1CCR-5CXCR-1CXCR-2CXCR-3INFGR-1INFGR-2IL1R-1IL1R-2IL2R-αIL2R-βIL6RIL2R-γIL7RDARCIL10R-αIL10R-βIL12R-β1IL12R-β2LIFRCSF1RCCR-2EGFRCCR-3CCR-4GPR75VEGFR-1VEGFR-2CSF3RIL13RA1TNFRSF1A/TNFR1TNFRSF1B/TNFBRIL4R

Genes (11): CCL2, CCL5, CSF1, CXCL8, IL10, IL2, IL6, IL7, LIF, MIF, VEGFA
Column: fphys-10-01024.nxml--Gene

Genes (18): ACKR1, CCR1, CCR2, CCR3, CCR4, CCR5, CSF1R, CSF3R, CXCR1, CXCR2, EGFR, FLT1, GPR75, IL13RA1, IL4R, IL6R, IL7R, LIFR
Column: fphys-10-01024.nxml--Receptor

Paper: PMC6694406
